Paper: PMC6030167
Source: Rummagene, which extracts columns of genes from supplementary tables. Genes are given as human symbols even where the study used another organism, and not in the table's order.

Column: 41598_2018_Article_28190.nxml--Gene
Caption: junction factors were increased by more than 1.5 fold after expression of L-PRX (Table **2**)  Regulation by PRX of genes encoding blood brain barrier proteinsCLDN5MPP7CGNL1F11RMAGI3DLGAP4OCLNCDH5ESAMMARVELD2SCRIBWNK1TJP1MPP1PARD3BCLDN12PARD6GAMOTL1DLG1TJP2ARHGAP17JAM2MPP5AMOTLIN7CAMOTL2PARD3
Genes (27): AMOT AMOTL1 AMOTL2 ARHGAP17 CDH5 CGNL1 CLDN12 CLDN5 DLG1 DLGAP4 ESAM F11R JAM2 LIN7C MAGI3 MARVELD2 MPP1 MPP7 OCLN PALS1 PARD3 PARD3B PARD6G SCRIB TJP1 TJP2 WNK1
